Paper: PMC8811898
Source: Rummagene, which extracts columns of genes from supplementary tables. Genes are given as human symbols even where the study used another organism, and not in the table's order.

Column: ao1c04917.nxml--name
Caption: toward DNA harboring single CpG, CpApG, or CpApA sites in methylated or nonmethylated states (**Table 1**)  Sequences of the DNA Constructs Used in This StudyCGMGCAGMAGCAAMAA
Genes (5): MGAM TSHZ1 CTSG MAG NAA10
